Paper: PMC8888848
Gene lists read by software from the paper's tables and supplementary files (Rummagene). Names were converted to human gene symbols, whatever the organism studied; row order is not kept.

Column: Table_2.xlsx-DE_genes_PD_vs_HC-gene
Caption: expressed analysis for each B cell cluster between PD patients and healthy controls ( **Supplementary Table S2**)  Differentially expressed genes and functionally enriched GO terms and KEGG pathways between PD patients and healthy controls in each B cell cluster  Click here for additional data file
Genes (340): MOB1A PHF3 PHACTR1 MYH9 ANXA11 ST6GAL1 LILRB2 ADK HLA-A DUSP2 RESF1 SEC14L1 TUBA1B TENT5C H1-3 CDK17 AIM2 FH PHF11 PDXDC1 IBTK CD27 IFT57 HLA-DQA2 FGD4 SPTAN1 CD55 GUK1 HLA-DRB5 ARPC5L STK38L RALGPS2 GABARAPL2 DEGS1 DGKD DOCK2 JUN JAK1 SEC61B ATF7IP COL19A1 ADGRE5 EIF3F KDM4B TLE1 NCF1 SETD2 NSD3 KHDRBS2 CRYBG1 CRIP1 SP100 SRPK2 SYNGR2 MYO5A TCL1A RCAN3 CD84 CPNE5 MYO7B CD79A PRPF8 CCDC91 NCOA3 LRPPRC FAABTP SMIM14 UVRAG NAXE MT-ATP8 TENT5A AHNAK ISOC2 SNX29 RPL23A C1QBP ZFAND5 FLNA ZNF706 ZNF860 SLTM LAPTM5 MTRFR HACD4 CYB5R3 HSP90B1 HIGD2A PCBP2 ATRX PNPLA2 MT-ND4 PDLIM2 EIF1AY CAPN2 NICOL1 ARLN TCP11L2 PLCG2 NSD1 FXYD5 TNFRSF13B NFKBIA RBL2 S100A4 TSPAN3 DNAJC3 TCF12 CD19 DPP7 FBXW11 C12orf75 TUFM PPP1R15A ANP32B PDCD5 VCP APLP2 CD47 MRPS26 CANX ISCU ATP5F1D TLE5 CAMK2D TMEM131L CIB1 SETX IL4R RPS26 GPX1 BDP1 ITGA4 DCK TTC3 TUT4 MYCBP2 SF1 CXXC5 GPX4 FAM174C NDUFB10 ACTB CALM1 STAT3 FOS UBXN1 RUBCNL WNT16 CD99 PPP1R16B STT3A RPS4Y1 SARAF NAP1L1 CD37 NCR3 H1-4 IGLL5 RAB31 RB1 RAP1A MRPS5 AKAP13 CRIP2 RCSD1 ZFP36L2 GALNTL6 ERO1A CSF2RB SENP7 DBNDD1 MAPK1IP1L PRKDC RANBP2 LRRFIP1 CAPG GART HERC2 P2RY14 STX12 CHCHD10 LUC7L KTN1 TSPO SRSF3 SKAP2 NR4A1 ITGB1 SUCLA2 NPC2 PRDM1 UPF3A EFR3A CD72 SELENOS CD44 SELL SRRM2 RPS4X INPP5K SLC2A3 SCAF4 EGR1 BTAF1 SLC12A6 KLF6 BIRC6 CLIC4 GNAS ALOX5 CD69 LILRA4 NDE1 ATP2B1 CDC42SE2 NME4 ALG2 DDX17 SYNE2 LSM2 H2AC6 PDLIM1 PLPP5 PIK3CD LTB TPD52 HSPA4 TMEM160 ILF3 MICAL1 COTL1 HLA-DPB1 PCM1 FNBP1 CSGALNACT1 STOML2 MAML2 ARPC2 COG3 LPGAT1 FLOT1 FUT8 ADAM19 HERPUD1 PEBP1 NCOR1 KDM5D SNX2 PARP4 PTPN1 ZC3HAV1 SP140 GTF2I TSC22D3 GMCL1 UBTF ATP5MC3 S100A10 MARCKS RGS2 NT5E CDK2AP2 CNTNAP2 SUMO3 RANBP1 HMGB2 CYB5A PARP14 NOL7 TTC17 CLINT1 VPREB3 PRRC1 KDELR2 PARP1 HMGN1 TRABD ARHGEF7 TAGAP CFLAR CHD4 KRT10 MACROD2 SMCHD1 JCHAIN TP53INP1 CAST IFNGR2 COX5A IQGAP1 PRELID1 EPB41L2 SMARCC1 SNX22 RHOB PDIA5 SMDT1 CEP250 MTDH CYTH4 CAPRIN1 TAGLN2 PARP15 ARL5B PAK2 RPL27A BACH2 RPL41 ALAD ELF1 STMN1 CD24 GTF3A MT-ND1 ZNF331 MIS18BP1 MEF2A TBC1D9 RPS15A CALR MIA3 RBM33 PRKAR1A TLK1 SMC6 JUNB POLH WASF2 TCEA1 MAP4 PPDPF CCDC141 RPS23 FNDC3B COBLL1 SIPA1L1 ZZEF1 MYADM SON DUSP1
